Source: Rummagene, which extracts columns of genes from supplementary tables. Genes are given as human symbols even where the study used another organism, and not in the table's order.

Genes (536): PGR CNBP NKX2-1 CHD8 POLD1 PASK MAP3K1 DDX5 PTPRK ETV4 ELP2 PPP2R1B CSDE1 FOXP1 TEK SLC1A2 PTK6 ARID1A KAT6A DMD JARID2 NUP98 TRIP11 TET3 MYH11 CHD4 RHOH EPHA7 SH2B3 ATXN3 GLI2 PTK2 MMP9 DEK BUB1B DHX15 FUBP1 PTPRD FGFR1 FANCM RAD51B DIS3L2 DAXX PPP6C NEGR1 CACNA1A PRCC OMD SMARCE1 WAS MSH3 TP53 RUNX1T1 ZMYM2 ATRX PIK3R2 HOXA6 ETV5 PTPRT ZNF133 KDM5A MAP2K2 BRIP1 CYP19A1 ZBTB2 PIK3CA KTN1 MSH6 CDK12 EIF3E DDX3X BLM ACSL3 CHEK2 ESR1 EML4 POLR2A TSC1 LRP1B HDAC7 MLLT10 SLCO1B1 INPP5D IRS1 SMC3 IKZF2 ZBTB16 TAF15 SMARCD1 POU5F1 TIPARP AIM2 SFRP1 NF1 RICTOR CDK8 FGF2 PIK3CD DDX10 TGFBR1 EPAS1 MDC1 EBF1 NCSTN CTNNA1 RABEP1 CHD2 SETD3 RET FANCI PER1 WRN BCL9L MAP2K1 VEGFA CLTCL1 CREB1 ACSL6 JAK2 NUP214 ARHGAP35 RPS6 ASXL1 LAMP1 TP63 ZNF217 PMS2 KANSL1 PREX2 GRIN2D DNMT3A POT1 PIK3C2G COL1A1 ABI1 COL5A1 ETV6 RASA1 FGFR4 GLI1 RRM1 PPP2R1A CUL1 ATXN2 NDRG1 HDAC4 MPEG1 LATS1 ABL1 RPS6KB1 TXNIP WHR1 AURKA NUF2 IL10 ERCC3 CAD HSD3B1 POLQ GNB1 APC MAP3K9 SLFN11 NOTCH2 LIFR MRE11 PLCG2 ATIC SFRP4 PTPN13 NOTCH3 PRKDC NFE2L2 ZNF750 BCOR GSK3B ERC1 LCP1 CCDC6 NTRK3 TRIM27 U2AF1 FGFR2 PAK5 CRTC3 ANKRD26 GRIN2A COL2A1 ERG BCORL1 TMPRSS2 NUP133 INPP4B ARID4A ATM TET1 STAG3 SRSF3 RHOA TAP2 SIN3A ANKRD11 XRCC2 SETDB2 KDR ACKR3 UPF1 AFF3 PDGFB MAML2 PC SLC34A2 USP9X MAP3K6 NSD1 CTCF IKZF1 GAB1 HOOK3 STRN BCL2L11 NF2 STK40 RAD54L SPTAN1 PLCB4 MLLT1 PPM1D HSPH1 SCAF4 B2M CDH11 KLHL6 PLCG1 PCSK7 ATP1A1 ZNF521 REST STAT6 MET RNF213 BRD4 IRF6 STAT3 BRD3 NIPBL CREBBP BRSK1 INPP4A MDM4 MEF2B ERBB4 RNF111 E2F3 ABCC3 EWSR1 AKT2 CMTR2 NBN TPM3 BRAF DPYD TTK ACVR1B SFPQ CUL4A PATZ1 KLF2 KMT2A DDR2 TPR CBLC PDCD11 EXT1 DDX4 MLF1 FOXO1 EZR LZTR1 IRF4 CLIP1 TOP1 NISCH GNAS CDC50A IL6ST PARP2 CTNNB1 APOB KMT2B TERT CDC73 SETBP1 CNBD1 NOTCH4 MITF PTPRS PTPN1 GOPC ASPSCR1 PARP1 PGBD5 HOXA10 TENT5C ALOX12B PAX3 JAK1 SUZ12 TLE4 TNK2 ARID5B NCOR1 MAP3K13 TSC2 TP53BP1 EMSY BRCA2 CTR9 SAMHD1 MYOD1 NFIB NPM1 ARID4B KDM4C MTOR RECQL4 NOTCH1 BABAM1 PCM1 RXRA TTL STAT4 KMT2C WT1 CDX2 TFPT SHQ1 BCL11A CSMD3 ZFHX3 CNTRL DROSHA KEL SPRED1 EPHA2 ETAA1 MGA POLE ATXN7 COP1 RAD50 WWP1 SLIT2 FNBP1 ACVR1 TOP2A LRIG3 USP8 PPARG EGF EPHB1 NR4A3 KLK2 LARP4B IRF1 DNMT3B MKI67 RAF1 DUSP4 DDX6 CD28 SPEN SLX4 SOX17 ATR SIX1 GNA11 DDR1 PMS1 TRRAP ARID1B SETDB1 FAT4 EPHA5 HOXB13 KDM2B TCF7L2 PHF6 ROBO1 PIK3C3 IKBKB CD22 CBFB MDM2 ERCC5 INSR TET2 RALGDS HIF1A FAT1 NIN CAMTA1 CHEK1 TAP1 ROS1 AXL RPS6KA3 EPHB4 FCRL4 HRAS ERCC4 MAD2L2 STAG1 ARNT NUP93 FLT1 NCOA2 REL MAX GAB2 RELN MGAM ARID2 KAT6B FYN IL7R AKT3 FLYWCH1 ARHGEF28 SNX29 POLB AXIN1 BCL9 ARID5A EGFR TNFAIP3 CIC ABCB1 NCOR2 FBXO11 MACF1 NRG1 ZNF331 CUX1 ARHGEF12 HIRA KRAS CLTC TLR4 FOXL2 EPS15 UBR5 DICER1 XRCC1 ZNF24 STAT2 PTK7 DHX9 SETD4 PTPRC EPCAM POLRMT HSP90AB1 PDE4DIP KIT STAG2 CACNA1D ALK SETD1A BCR LRRK2 FOXF1 NACA FES KIF1A TRAF7 PIK3R1 G6PD FBXW7 PRDM16 MECOM PLK2 PDS5B SH2D1A CPS1 KIF5B NSD2 FRK PDK1 SMARCA4 NFKBIE NCOA1 STIL KMT2D PTCH1 SF3B1 DLC1 EP300 PPP2R2A MSH2 BIRC3 SND1 DCC MAPK1 KSR2 AFF4 RPTOR MYB HUWE1 DNM2 KCNJ5 CHD3 PPP1CB PRKACA PTPRB MLH1 GOLGA5 CYLD MIB1 MLLT3 CDH1 SMG1 AFF1 ATF7IP NAB2 XPC XIAP SETD2 PPFIBP1 MUC16 SMARCA2 FIP1L1 SMAD3 CCNB3 MAPKAP1 FLT4
Column: 42003_2023_4856_MOESM5_ESM.xlsx-Supplementary_Data_2-Unnamed_1
Caption: sequencing (WGS) of 76 angiosarcomas, including 44 from the head and neck region and 3**2**  Supplementary Data 2

Paper: PMC10140281
